Paper: PMC7569283
Source: Rummagene, which extracts columns of genes from supplementary tables. Genes are given as human symbols even where the study used another organism, and not in the table's order.

Column: DDF-14-40.nxml--Unnamed_0
Caption: **2**  Uniformity and friability of ODTsF1F2F3F4F5F6F7F8F9F10F11F12F13F14F15F16F17F18F19F20F21
Genes (11): F11 ATP5PF F12 F2 MAMLD1 F9 F7 F10 F5 F8 F3
